Gene lists read by software from the paper's tables and supplementary files (Rummagene). Names were converted to human gene symbols, whatever the organism studied; row order is not kept.

Genes (878): PPP3CA CNTNAP2 GAPDH NIBAN1 CMKLR2 GOLGA4 CERT1 UTRN VASH2 RUFY3 PSME4 MAP1A CALR GPC5 MICU3 PTPRF UBQLN1 UBE2K RORA ANKRD1 ELF1 PDE3B IL1RAPL2 NEK6 INSYN2A AMER3 PIP4K2A COL1A2 GPC1 IL6ST PIK3R1 ATG5 TBL1XR1 COL5A1 MCPH1 PRKCA CYRIB PA2G4 CHCHD3 BAZ1B MAP3K1 CHSY3 WDR89 FOXP1 PPIA SERINC1 ARAP2 LTO1 CNN3 TUT4 SUCO NCKAP5 TCAP CELF2 VAV3 SSU72 LRP6 TIPE3 NPM1 PDZRN3 SOBP EXOC2 MTHFD1L INTS6L PHKB ADAMTS6 PLCE1 ATP13A3 ZNF462 GPT2 MBNL2 NID2 AP3M1 NAV3 ARID4A CTNNAL1 HBS1L TTC7A ADK EML1 XPA HSP90AB1 PBX1 SH3D19 FILIP1L SYNE3 LAMC1 GALNT18 RB1 ITGB1 ZNF516 SETD3 CD47 HM13 RALGPS2 PSIP1 GPRIN3 ERLEC1 PTMA POLA1 SYNPO2 SMARCC1 ATP10A STIM2 FBXO34 LDHA BRCA2 PUM2 STARD13 DHRS3 SETBP1 KIAA1217 SASH1 NT5C2 FAM110B ATP5MC3 GRAMD4 FAM13A NEDD4L ANK3 ASPM PRKAG2 ABCC1 BRCA1 RBBP6 BIRC6 ZEB1 TGFBR2 PTPRC KDELR2 SGCD NET1 EGLN1 SYN2 RAB43 EYA4 STK24 FKBP11 SGSM2 PREX2 AK1 ZC3H15 RALGPS1 RASA2 ZBTB32 HTRA1 TENT5C THSD4 BCAT1 RPS6KA5 APP IPO7 WDR36 CD164 PAPSS1 CPEB3 MYO18B MANF HPS3 GADL1 TBX15 GNAI1 EPB41L3 AFAP1 MLXIP PAX7 TMEM255A TGFBR3 PKDCC GATM SMARCD3 ERN2 LEMD3 CUBN IFNAR1 TFDP1 HDLBP UBR5 SMG6 SFPQ INPP5A MTA3 DIAPH3 PHB2 RHOJ RDX LMAN1L CDC42BPA HS3ST5 CBLB OSMR SESTD1 RAI2 DLGAP2 SH2D6 BCL2 LAMA5 PDXDC1 TRPS1 ATP5MC1 SMCHD1 SEMA6A MAN2A1 ATP10D HEATR5A ARHGAP21 LY75 SET CYCS UTP3 CHST2 WSB1 CNTRL DOCK1 HECW1 DNAJC3 DCN MYH10 KLHL29 MAP3K5 UXS1 GAREM1 U2SURP IGFBP5 HECW2 CLU SETD5 SLC4A4 CSNK1D PPIB FBN2 EIF3A NID1 FAR2 BMPR2 RAPGEF6 DOCK2 FAM171A1 CRB1 AKAP9 EGFR ADAM12 SYNCRIP PTPRG DAG1 TOP2A MET FAM53A PDE3A DISP1 VAV2 MYOD1 PPDPF SRGAP1 YAP1 KCNG2 LBR XYLT1 HSP90B1 ATP1B3 DENND5B ZBTB38 ZNF618 COL6A3 PPM1L ABCC4 CDK14 TAFA5 PTGDS OPCML HMGN5 CCAR1 DOK7 BSG MAGI1 NCALD ANKRD44 SEC24D CLIP2 IL15 PLXDC2 TNNC1 CAMTA1 MTUS1 ANGPTL2 FAM117A DMD LMNB2 ANAPC10 CWC27 TET2 BNC2 PCDHGC3 C2CD5 PDE1C WDFY3 DUSP16 ANKRD28 ERLIN2 HSPA8 NASP DNAJA1 PSAP RPL36 COL18A1 DGKH KCNMA1 ESRRB DGKD FOXG1 MIA3 ZEB2 SEMA3C B2M AUTS2 NRG1 UBE2E3 GULP1 LRPPRC BANP LMNB1 PLPP3 RYR3 RBMS1 MID1 SCFD1 EIF2AK3 JCHAIN ITGA4 COPS2 SMYD3 SORBS1 PHF20 ERN1 RAB3GAP1 VGLL2 MARCKS MDM2 LEUTX TCF3 SEC31A PRDX4 CD74 NSD2 MTCL1 DENND1B OLFML3 WIPF3 RNPC3 HSPD1 TRAF3 MSI2 CCDC88C CNR1 LAMB1 XBP1 GNE CPNE4 EXT1 STRN HAUS6 ITPR2 DIP2C PLXNA2 NFATC3 SUSD6 ESRRG UBE2J1 BCKDHB CCDC50 SLC22A16 ADGRL2 PUM1 NUCB2 NUP153 ARHGEF10 NAXD CACNA1C EDEM3 MMP2 PDCD4 AQP9 FREM1 PDK4 TRIM8 ZCCHC24 TGFB2 PTBP1 MZB1 KLHL9 RBM24 KIF13B LMBRD2 GLI2 SPCS3 AKAP1 ATP6V0C FARP2 MBNL3 IQGAP2 CDH13 WIPF1 FAF1 CDC5L RBFOX2 FOXP2 MCF2 EML4 SORCS2 MPDZ SERPINF1 FUT8 MCC GNAS COL4A1 CHSY1 SPTBN1 PTPRT NCKAP1 PBX3 SCFD2 ZHX1 DDX10 FMN1 GPCPD1 PLS3 FNDC3B PTPRJ SPARC IGLL1 MATN2 TNFSF10 FHOD3 DAAM2 GPI RNGTT SNTB1 CLASP1 TSPAN7 SOX8 RBM20 SACS NRXN1 SP3 RIMBP2 AAK1 PDGFA TTC14 TXN TENM3 CNOT7 ARHGAP28 TIMP4 MAD1L1 TMTC2 DENND2A CTSV LMF1 SDK1 ENC1 RUNX1 GSN GPM6B MCAM BABAM2 MYO1B CMSS1 LETM1 CANX INPP4A SSBP2 NNT CCNY TCF20 FBXO32 IGF2BP3 SNX29 MBOAT1 SERBP1 STARD8 NOTCH2 AHCY SLC8A3 MEF2C APLP2 LHFPL2 GAB3 SESN1 QKI UGCG SAMSN1 TBC1D4 ATP2B1 MDN1 EPB41L2 GALNT1 METRNL CBFB RAPH1 FRMD4A LTBP2 BMP6 TLN2 DCUN1D1 NOP56 RBM26 MCU VLDLR TEX10 BMPR1A ERGIC1 COL4A5 PABIR3 C1QTNF3 DDRGK1 NBEA DOCK8 ENOX1 REXO1 EPHA3 TTYH2 IQSEC1 GPD1L EEF1G ADAMTS20 DLC1 MYO10 YTHDC1 SSR1 RAB39B NT5DC3 IRF8 COL4A2 ARHGAP15 SLC30A7 MPP3 NCK1 ADGRL3 APBB2 XPO1 RRBP1 MYO9A B4GALT5 UHRF1 NCOA1 BEND6 AKT3 SMAP1 SYNE2 CLIP4 BAZ1A DSTN RAD21 PRKD1 GHR PPFIBP1 SIPA1L2 ERBIN TM9SF2 ETFA IMPA2 MDM4 NCAM1 CEP350 ARHGAP10 USP3 LRRC17 PFKM SLC25A6 PDS5B TMEM47 SGMS1 LRRTM4 CCNL1 GAS7 TTC27 KLF13 RAP1GDS1 STC2 ABI2 ALCAM MPPED2 ARHGAP39 RGMA RIF1 SOX5 MAML2 COL6A2 CDC14B TJP1 ADAMTS12 ACAD9 ATP11A MED13L NUCKS1 PRDM1 HERPUD2 ZCCHC2 CDK5RAP2 LARP4B PLXNB2 SNCAIP COL4A6 DENND4C SLC44A5 KDM4C JAK1 ANKRD12 TNIK CNTLN RAB2A RABGAP1L AFF2 ARHGAP5 PDE4D SLC30A5 FRZB TRIO HSPA9 FNDC3A STT3B ELMO1 SUN1 NTRK3 CENPF ALPK3 ATL2 BEND7 MMP16 RCSD1 PABPC1 ZNF423 KCNIP1 ALK KREMEN1 CCPG1 LRP12 TMED10 MICAL2 BACH2 GLUD2 OXCT1 KCNC1 BTAF1 EBF3 EDEM1 HELLS CST3 VEZT CNOT1 GFOD1 C21orf91 DLGAP4 TNFRSF19 CD44 HDAC9 COMT PRKN MYBPC3 PDE10A ORC5 EEF2 FNBP1 ATP5F1B RUNX1T1 ANTXR2 R3HDM1 PDGFD TMED5 SVEP1 ARL1 PDSS2 HOOK3 SERTAD2 PTPRK SSR3 PARVA AATF HIPK3 RBMS3 TSPAN5 RPS3 RABGGTB AEBP2 LARGE1 AP3B1 SH3PXD2A DPH5 PDE5A SMIM13 PGK2 DNAAF9 PSD3 TMED2 GPR155 FAM20C HSPE1 BIN1 ROBO1 FLRT2 PHACTR2 CCDC148 BRWD1 SLIT2 MDFIC KLHL2 RPL38 PKLR SMC3 EFNB1 SPRED1 MLLT3 CYRIA TMEM87A TMEM65 GMDS PLPPR5 SH3KBP1 NOVA1 OLA1 PRSS23 AFG2A LRRFIP1 JADE3 PTPN14 SSR2 COL6A1 SLC9A7 RSBN1L LRBA CHD9 TBC1D14 WAPL TXNDC5 NEURL1 UAP1L1 TRRAP ZNF217 TTC3 NAA16 IRF2 FRY IGF1R HNRNPR CAP2 PCSK5 ZRANB3 WDR33 DST PDGFC CRHR2 PTPRD UQCRHL MEGF10 LAMA2 PTPN4 ARHGAP22 FGF7 ARMC8 COX6A1 MEF2D GALNT7 ANKRD17 ASXL2 MGP PDE7A TRAM1L1 CAPRIN1 PLCB1 SNX24 SPTY2D1 TEAD1 FBXW11 PHTF2 FSTL4 FTH1 ARID3A SMARCA1 ELL WNK1 MAN1A1 SMTNL2 PENK ANK2 PALM2AKAP2 MBP TOMM20 BTG2 SMAD3 SMC2 CTTNBP2 GRB10 TPI1 RASA3 ITSN2 AHCTF1 SIM2 DIS3L2 RPL37 ZMYND11 UBE2N RAPGEF2 PGM1 ZDHHC14 PPP2R3A AKAP12 PPP1R9A HSD17B12 NKAIN2 YES1 HACD1 TFDP2 TSPAN4 LAMA4 UBE2H VGLL3 PLCG2 TNS3 TWSG1 RFTN1 ANKIB1 NUMB ILF2 FAM135A SEC61A1 SERINC5 OSBPL10 CMIP MOCS1 ETV1 PFKP CTDSPL NAA15 CHD7 RAD51B RREB1 PDIA4 TMPO FLRT3 ALDH18A1 CCR5 CCNL2 PLEKHA7 JAG2 FLI1 DAPK1 GRIP2 MBNL1 CREB3L2 DHRSX SEC63 MAP4K4 AFDN ZFHX3 PLCL2 PDXK CCND1 SEMA5B DNMT3A EDIL3 HMGA2 YPEL1 ST3GAL1 TBL1X ADCY6 ZFHX4 CCND3 PAG1 SMC4 NDUFA13 DERL3 ADAMTS1 KCNQ5 PRRC2C FANCD2 MICAL3 ARHGEF12 IQGAP3
Column: IMT2-4-e70093-s001.xlsx-S6-Unnamed_2; IMT2-4-e70093-s001.xlsx-S6-Unnamed_10

Genes (1027): RPL36AL BHLHE40 SFPQ SMAD5 EPB41L2 PSD3 MFGE8 ABI2 CNOT6 RSU1 CYP7B1 B3GALT2 CHD2 OGN UBE2G1 THSD7B PDLIM5 ATOH8 ATP5ME GNAQ ZMIZ1 TMEM233 EGFR GAPDH LRRTM3 TAOK3 ZNF516 RIC1 TET1 CHCHD10 BACH2 LONRF2 RNF111 ANO6 PDLIM7 PDIA4 HIPK3 CARMIL1 SLC25A12 IDE SIPA1L2 VDAC1 NFKB1 KCTD20 TMEM167A NFIB RAPSN BIRC6 NAA50 G0S2 PLCB1 PHACTR2 MTSS1 ILF2 LMF1 CD99 SLC25A6 ADNP MCF2 KCNH7 RPS7 GRAMD4 TSPAN7 CCDC91 ENAH TRAPPC9 ELL CHAC1 CST3 RAN CP NOP56 PDK4 LDB3 NFATC3 RPS28 HERC4 SF3B3 MALT1 PBX1 LDHA FNDC3A CAPN3 LRCH1 NCAM1 PRNP TMEM164 SLC38A2 IGF1 ACVR2B CACNA1H FBXW7 KLF5 CD164 KLF9 RPL11 PHF5A RICTOR MDH2 GTF2H1 MICAL2 ECRG4 DLGAP4 CAMK2D ATP5MC1 TEX2 RAPH1 ANO8 VPS11 RNF207 MYBPHL GNB4 TNIK ABLIM2 SON VIM NUCKS1 NEO1 LRPPRC CALM1 USP6NL ZNF521 DENND4A CKMT2 RPL7A SETD3 SLC22A16 GAS7 ADCY2 STARD13 CCDC141 WDR26 GNAS CYB5R2 PDXK RPL31 PLA2G4A CRY1 SEMA3C RPS27 PTPRM CDC42BPA RPIA FERMT2 AKAP12 RPL23A PPARA GYG1 ZHX1 COL6A2 LIFR MAPK4 SERPINH1 EEIG1 RNF168 RHOBTB3 USP13 RPL3L NRP1 TNRC6B FILIP1L CLCN1 CANX PPM1A A4GALT SYPL2 EIF3M LRRC28 BEND5 KLHL34 LUC7L2 TEAD4 FAR1 NDUFB5 ATIC CD74 YTHDF3 RPL18A GPI NME2 TOB1 MED13L HSP90AA1 TBL1XR1 FKBP5 HNMT TNRC18 OSBPL6 KLHL29 GATB MEGF10 ADSS1 FAM53A CCDC66 AMPD1 FBP2 TMEM59 SLC4A7 THSD4 SIK1 SKI C4orf54 VPS13B PACS2 EVI5 COX6A1 CASTOR2 CCSAP STRN MICU1 ASB11 RC3H1 PAG1 GPR157 RNF141 PKNOX1 TBC1D1 MYORG PDIA6 HECTD2 SGCA HIVEP1 PDE10A KANSL1L HSP90AB1 COXFA4 B4GALT5 PDPN MXI1 HSPA8 TMEM65 NEDD4 AFG2A TEF VMP1 STRBP TAPT1 MTUS1 LRRN3 BIN1 MYO10 MAPKBP1 PSMA5 DES TNNC1 ZFAND5 DNAJC2 EPS15 UBAP2 SNRK LMO7 SNTB1 EEF1A1 PPDPF TMEM245 SEPHS1 PAXBP1 TAFA5 GULP1 MCAM SORCS2 SESTD1 CHCHD2 MAP4K5 ACYP2 VGLL4 LMOD3 GPC1 RUNX1T1 CLIC5 SAMD4A MMP24 PLPP3 ATP8A1 ARHGAP28 GLI3 NOVA1 GSN PDE8A HLF RPL30 PIK3R1 ITSN1 DTNA COL1A2 FKBP3 YY2 ATP5F1B CDK17 SRSF5 MXD4 STARD8 ATP5F1D PM20D2 EXT1 UBE2R2 RSRP1 SIM2 RPS13 HSPA2 ATXN3 LRRC38 HHATL LRRFIP1 RPL4 DLC1 TRRAP CRYL1 HNRNPM ABAT MYOM1 ZFAND6 MAP3K15 NPM1 CTSD B3GALNT1 PPP1R12B WWOX LARGE2 DDR1 PCGF5 SCAF11 LPIN1 MEF2C HS6ST1 PCM1 PTPN4 COL6A1 PHKG1 FIGN INSIG1 COL5A1 ATF7IP MRAS NID1 SRBD1 CTTNBP2 BAG2 UEVLD EIF5 HEATR5A ITGA9 TCAP LAMP1 MRPS31 MARCKS CSNK1A1 MICU2 AZIN1 RPL13 C1QBP HSP90B1 RPL39L ATP5MG COPS2 DIP2C FXYD6 LDLRAD4 KLHL24 ZMYND11 PITX2 PHF14 DCN RHOA TTC27 NTMT2 UBA52 KIF21A IGF2BP3 RPL14 NDFIP2 RPS27A CALM2 TTPA MLIP CHCHD3 USP28 PBXIP1 CACNA1C TMCC1 SSBP2 PDZRN3 AP3M1 EEA1 TBC1D8 AKAP6 MOSPD2 ATP2A2 PENK RPLP2 MPP4 DGKH TOP1 BCR SMPX TENT4A CNOT4 RBFOX1 MBP ZDHHC8 PHIP FOXP1 KIF13A GRTP1 ANKRD28 PA2G4 UBE2Q2 ABCC5 SLC25A25 MACF1 SACS YBX1 RPL23 SESN1 CTSC CXXC5 PCCA DEPTOR COX7B GADD45B LIMCH1 VCL JAK1 HDAC4 TPK1 RPL3 PPARGC1B DCP1B FABP1 TIMP3 RPS26 WWC3 NDUFB6 MYOD1 EIF4EBP1 SMC2 ULK1 AFF3 FAM13A HMGA2 ROBO1 DNAJB4 RPS14 MSRB3 ANKRD12 NNT ROR2 RIMBP2 EYA4 TMSB4X RPL27A RPLP1 NAV3 RPL35A PPM1K FBXO32 PIBF1 HS6ST2 RPL26L1 DCUN1D1 AGPAT5 CPS1 OTUD7A CNKSR2 CAVIN4 PALMD RPS6KA5 RPL27 UBR1 DDB2 PFKFB3 IGF1R AFAP1 MICAL3 SEMA6D RPL12 SAT1 TOMM7 TENM3 ABCA1 PALM2AKAP2 GARRE1 PRKCQ UGP2 PIP4K2A TMEM255A IGSF11 LY75 KCNJ12 EEF2K ST6GALNAC4 HMGN4 NAA15 ZBTB32 SMG6 PLS3 PRIM2 RPS2 NECTIN3 SNTA1 HIC2 MYOM2 CBFB SUSD6 MID1IP1 FEZ2 TMEM135 ACP1 SGCD SPTAN1 RPS15A FLRT3 VCP B2M RBMXL1 XPO1 NDUFB4 SRSF3 ZCCHC24 SLC43A2 REEP1 JARID2 DNAJA1 KCNJ6 HOOK3 FAM219A CD63 TTC7A SLC20A2 SATB1 SYNPO PTPRS CHD7 SERINC1 SOBP EPRS1 CCPG1 PLEKHG1 RPL5 TPM2 GATM MAGI2 ZBTB38 PMP22 SH3BGR TEAD1 SENP6 MND1 ADD3 TSNARE1 NRF1 ATP11A MAFA ANO1 PGK2 ZNF536 CBLB EPB41L3 PLIN2 FHL1 GADD45G PPDPFL TGFB2 PPP1R3A FNIP1 MCL1 POLA1 CCDC6 MADD HSPE1 IL6ST HYCC1 RNGTT VWA8 SYNM BMAL1 PTMA ARHGEF10 PTPRG PPP1R14C PPP1CB BPGM TBC1D5 CRHR2 POSTN DLGAP2 WBP1L CTDSPL2 UBR2 B4GALNT3 NABP1 DOK5 MLLT3 PPFIBP2 DPF2 CDH4 PLCL2 FBXL4 KLHDC4 SESN3 MAST4 ERLIN2 RPL37 KLHL2 OPTN ARL6IP5 PKLR SIPA1L1 PPARGC1A NUCLEOLIN SLIT2 MIB1 DUSP16 STRIP2 UQCRHL ADGRA1 AGL AK1 RPL17 PLCE1 DAAM2 ATP5PO ATP5MC3 SCRIB NFIC SERBP1 PTPN21 L3MBTL3 PLBD1 TPM1 SPARC HSPD1 ANKRD11 ACSL1 HMGB1 MYBPC3 SCFD2 COMT RAVER1 USP25 STAT1 TSPAN4 EGF RPL9 ST3GAL1 BMPR1A AMOTL1 RPS16 MYPN GPR183 GKAP1 MBNL1 TRIM2 CALD1 RPL35 ITGB1BP2 USP10 KIF1B RETREG1 ERBIN CALU CEP350 GADL1 RCSD1 RALY BRD10 CAPZA2 TRIM71 GPHN THRAP3 AOX1 FRMD3 CTSV TGFBR3 EXOSC1 NDUFA10 KLF12 CADM1 CDC14B FMN1 GLUL PPM1E NFIL3 SGCG CLASP2 TNFRSF11B TANC2 HDAC9 RBM24 SORBS1 YPEL2 CYCS RASAL2 SLTM LNPK MYO9A WDHD1 MSTN ARHGEF3 CBS MRTFA DUSP22 P2RY2 GBE1 PUDP ZSWIM5 PPM1L TSC1 USP54 SPATA7 SET TTLL7 MAT1A RALGPS2 AASS HNRNPR RAB40B SVIL ALS2 ANKIB1 HSPA9 TBX15 CLIP4 HERC2 TSPAN5 ZSWIM6 EIF4G2 SVBP HBA1 XKR6 JMJD1C TRPS1 BTG2 PLXNB2 COQ8A COBL DEK SETBP1 NFKBIA SLC16A10 CLASP1 ZNF318 MLLT10 NFATC1 TNS1 PODN ABHD2 STAM ABCC8 CEP85L CCDC88C MAP4K4 PDE4D BCAT1 TSPAN18 TPPP PTPRD PSAP NUAK1 COX5A COX7C SEPTIN7 FOXK2 SLC29A1 GPCPD1 PUM1 CERT1 HSPA5 CNTFR ERH CUX1 TMTC2 PTGS1 PPP1R12A UCP3 ZMYND8 EEF1G PGM1 ZNF618 ZCCHC7 ME1 PITPNA RASGEF1C PRKAG3 TMEM201 ATP2B1 SLMAP KCNIP4 VGLL2 RPL6 GRAMD1B PEX5L HNRNPAB ANK2 PBX3 TOMM5 SAP30L ESYT2 RPL24 ACTC1 RPS8 PDE7A PDE4B WHAMM ETFA CNIH4 ESRRG USP3 CACNA1S ERN1 GYPC BMPR2 VASH2 ACO2 GPD1 ADGRL3 CLK4 GAB1 KDM7A IPO7 ANKRD10 RPL22 LMNB2 SPECC1 TPI1 ARHGEF7 RPL10A UBR3 SMYD1 RPS21 MYO1E ANKRD1 SEMA5A RAPGEF6 DAZAP1 ZNF423 FOXP2 IDH3A ACAA2 PTPRT TMPO TRIO AFF2 COL3A1 TCF20 MDN1 ZCCHC14 INPP5A KCNMA1 CD36 IDH2 LONP2 PALS2 SRPK2 NKAIN3 CAPN6 DYRK1A ATXN7 ABRA PHB2 ACVR2A OLA1 COX4I1 ELF1 SH3D19 LARGE1 TOB2 USP15 AMPD3 STT3B PDSS2 PXN ADAMTSL5 KDM4C PDIA3 MOB4 STUM PRKG1 ADRB2 ADK RPS3 CALCRL MSH3 PLEKHG4 YWHAE SRSF6 PPTC7 RBM20 STK3 DPH6 PPP2R3A CDC73 PABPC4 MCRIP1 TASOR IGLL1 ITGA7 FGFRL1 IRF2 ARIH2 IQSEC1 RBMS1 MYBPC1 SGMS2 CDKN1B CA2 LAPTM4A MVB12B PDE4DIP ARB2A PPIA KBTBD12 TMEM38A BZW2 UBAC1 PAH SMTNL2 MIA3 SAR1B AIMP1 CDC42EP3 C12orf57 ARID5B ARRDC3 CTDSPL ACSM5 MYO16 ARRDC2 DCUN1D4 ATP5MF DDX10 KLF6 NDUFA13 PLA2R1 ALPK3 SLC22A23 PHKA1 GLS2 CRIM1 FXR1 FSCN1 MCU WDR1 FHIP1A CCDC171 MAPKAPK3 IARS1 RAP1GDS1 SLC26A5 STBD1 BEST3 SMIM7 EYA1 RBMS3 DNM3 AQP4 PFKM PGAM1 BCL2L10 NT5DC2 AIG1 TUBB4B DAB2IP TRIM63 CAVIN1 FAM13B SLC8A3 ESCO1 FBXW2 TCEA3 EIF2S2 NCOR2 ATP1B1 WDR70 HS3ST5 GPM6B OIT3 HEXIM1 CREM TLE4 MYLK2 SLC25A30 FREM2 FAT1 FOXG1 FHOD3 TLK1 TMEM131 STK11 HOXA9 SLC38A4 APLP2 TMEM186 TNRC6A ITFG1 KCNB2 CWC27 NEK6 MBNL2 ATP5F1C SPTB IMMT C5orf15 COL1A1 PACSIN3 RFTN2 ACADL ALKBH5 SASH1 IRS1 TMOD4 CNN3 CNR1 PTP4A3 ABCC1 RNF150 WNK2 PRSS23 MSH6 TMEM47 RPL36 UQCR11 ADAMTS20 ATP1B4 PPP3R1 SLC4A4 NAXD
Column: IMT2-4-e70093-s001.xlsx-S7-Unnamed_2; IMT2-4-e70093-s001.xlsx-S7-Unnamed_10

Genes (857): ACTN2 TOP2A ATP10D MGAT5 RPL23 RHOBTB3 SPARC ULK1 RYR3 RALY RIF1 MSRB3 MT-CYB DENND2A ARHGAP10 OPCML RPL3L ABCC8 STAT1 MATN2 ANKRD28 APBA2 TRIM8 COL10A1 SUSD6 PDLIM3 MITF NOTCH2 TENM4 NAV3 NEDD4 CLCN1 PPDPF SLC25A30 MYO1E DNM3 MAN1A1 TENT5C DISP1 CYP7B1 CYCS SEMA6A SORCS2 TRIM2 WIPF3 CYRIA PPM1E BTG2 NT5DC1 ROBO1 SLC20A2 PDLIM5 KLHL31 LIMCH1 AOX1 DCN FRMPD4 MBP RUNX1 RASGEF1C JAM3 PACS2 CRYL1 CPS1 HBA1 CBFB PIK3R1 ARHGAP28 PRKG1 RALGPS2 PXN FGF7 NR4A3 PEX5L PFKM FNDC3B ST6GALNAC4 IP6K3 DENND4A CRHR2 FAM110B ZEB2 ABRA DISC1 KCNH7 PMP22 DLGAP2 ADH1C RPL3 LRRC2 DPF3 TIPE3 WDR89 SEMA3A SEMA3C ALK TENM2 TMEM182 GLI2 TAFA5 AKT3 SACS CLIC5 ARRDC2 ATP5F1B SRL TMEM131 CREB3L2 CCNY COL3A1 HECW2 SMTNL2 SLC9A7 MOCOS CACNA2D1 IRF2 DNAAF9 COL25A1 TRIM63 KLHL29 ADAMTS1 GPHN SH3KBP1 BEGAIN ENOX1 IGSF11 PDPN GADL1 C4orf54 RAB40B SHOC1 CREM ITGA9 CASQ2 DKK2 CPEB3 TSPAN18 ATP1B4 SH3RF3 ASXL3 HSPA5 IGF2BP3 PALMD ZBTB32 FOXP2 PAX7 NID2 PCDH7 COL18A1 KLHL24 TRIL STRIP2 MYOM1 ZNF704 YPEL2 GLUL FYN ADAMTS20 COL4A5 MT-CO1 PLXNA4 PGM1 ZEB1 FAM20C ADAMTS19 RGCC P2RY2 SMC2 PRKAG3 PDGFC TTLL7 TOB1 IL1RAPL1 SUN1 PPARGC1A PARD3B COL1A2 CD36 KCTD20 POLA1 NCAM1 SYNPO CAPN6 SLC38A4 SLC38A2 CCDC171 MEF2A RAI2 EEPD1 NUCKS1 MAGI2 ARHGAP12 PLA2R1 SLC25A12 KLHL9 PPDPFL SOX8 ATP5MC1 BMPR1B BPGM CD47 NUMB EPHA3 NSD2 SYNE2 CNTLN AFF3 MET HIPK3 MCU LMNB2 PDE3B ESRRG CASTOR2 PDIA3 SLC4A4 STARD13 SIPA1L2 HS3ST5 JPH1 KLF6 RUNX1T1 TP63 CHST9 LAMA4 NECTIN3 ABCC9 PDE3A MYO10 SNCAIP COL4A2 TBC1D4 FAM13B RAD54B RPS28 BACH2 UTP3 TIMP4 IQSEC1 MYBPC3 SDK1 FRMD4B CA8 ITGA7 AFAP1 HSPA8 TAOK3 DOCK2 ADAMTS12 EGFR CSMD1 ST6GALNAC6 PARVA LRRTM3 CNOT4 PPP1R9A RHOJ WWOX ASPM MIB1 PTPRM RBM20 PPP1R3A ELF1 FHOD3 CDC42BPA USP13 LPIN1 RBFOX2 NKAIN2 LRRN3 PRPS2 DIAPH3 MCAM FAM53A SPAG16 SLIT2 AKAP6 TMEM38A COL4A6 RAP1GDS1 FOXK2 CUBN TTN TRIM71 CBS AMER3 HTRA1 LDB2 MT-ATP6 PDK4 JMJD1C ADK TTPA DHRS3 TUBB6 ADRB2 RPL39L TPM2 CENPE MGP FRMD4A PPP3CA NCKAP5 LAMB1 TRIM55 CRB1 PAH CNKSR2 FAM13A NAXD COX6A1 TGFB2 ELAVL4 KCNIP4 CCDC50 KLHL34 HIVEP1 GABBR2 FABP1 HJURP EYA2 WIPF1 FKBP1B AMPD3 ADGRA1 MAP4K4 RIMBP2 ABLIM2 ZNF521 ITGA6 MYPN SRPK2 ARMC8 PTPRD SGCD SEMA6D DYNC1I1 MAST4 ERBB4 HDAC9 FBXW7 PCSK5 TCAP NKAIN3 MYO1B RPS27 ME1 FHOD1 EPB41L3 ADD3 C1QTNF3 EIF4EBP1 CLIP2 PITPNM3 LMO7 TRIO TMEM255A SNTB1 OPTN KIF18A TNNC1 PDE4B MICAL2 SERPINH1 SGCG RBFOX1 ESRRB NRAP MAGI1 FGFR1 ANAPC10 TPK1 ST7 TPI1 FHIP1A MCPH1 FRZB INCENP MARCKS CIT ZNF423 PTMA MLIP ACSBG1 BIN1 HECTD2 SMG6 GLUD2 FGFRL1 USP25 OPN4 LTBP2 LIFR PLA2G4A KHDRBS3 STK3 KIF26B FAM181A ANO6 TXLNB PALM2AKAP2 COL1A1 SAT1 TRIM59 GPA33 TNFRSF11B ARHGAP15 AFDN BRCA1 LMNB1 IGLL1 CHSY1 PTPRE RBM24 SETBP1 TNRC6B SMIM7 CHSY3 ZNF536 HECW1 CACNA2D3 RETREG1 PALS2 PTPRT SESN1 ACTC1 GAPDH PKP4 CTNNA2 CAVIN4 SORBS1 FRY TTC7A GRIP2 KCNC1 PCDH15 SGSM2 CD74 RPS14 FREM1 REEP1 ADGRL3 CACNA1C PLPP1 COL4A1 AMOTL1 GPD1 AHCY ARHGAP32 DNAJB4 AK1 PITX2 FBXO32 CCDC141 SRGAP1 TTYH2 TOB2 CCDC148 SESN3 AGL THSD7B MICAL3 MED13L SLC22A16 PDE10A WBP1L MID1 UTRN PPIA CTNNA3 ADAM12 FERMT2 FGF13 CHAC1 TMEM47 LDHA PLS3 PATJ SCUBE1 HSPE1 MYOZ2 DGKH CCND1 KIAA1328 TANC2 FBXL4 FILIP1L ZFHX4 SYN2 PDE1C DTNA LRRTM4 MAPKAPK3 RGMA SRPX BAZ2B STK32C CDH4 ENC1 LAMA2 LHFPL2 ARL6 MBOAT1 ST6GALNAC3 TSC1 KCNQ5 MYLK2 FAR1 GRAMD4 RFTN2 CRIM1 RCSD1 MYO18B STK17B ASB5 PALLD UHRF1 OLFML3 TRPV2 ROBO2 HMGA2 GYPC KCNJ12 TMSB4X POPDC2 RPL23A CAMK2G PTP4A3 PENK NTRK3 WNT5B CTTNBP2 PLXNA1 PHF14 CALD1 STXBP5L PLA2G15 DOK5 ASB2 PFKFB3 FAM135A PTPN4 TWSG1 TNNT3 B3GALT2 GABRB2 ABHD2 HSD17B2 DMD MT-CO3 OSBPL10 PPP1R12B BEND6 LDB3 PTPRC DMGDH KLF5 CPNE4 CALU TMEM164 SLCO3A1 AP3M1 ANTXR2 MAML3 SYPL2 MPP4 MMP16 CCSER1 LARGE1 CKMT2 ETV1 MPP3 TENM3 G2E3 PLEKHA5 CDC14B NRXN1 PLCL2 NT5C2 B2M GRB10 GPM6B PLCB1 FAM171A1 ECRG4 OSMR KLF15 EPB41L2 PDGFD GAREM1 PRKD1 NFATC1 LEUTX FILIP1 SMYD1 ADAMTSL5 RPLP1 KCNJ6 G0S2 KANSL1L NFATC3 PRR5 MDFIC ST8SIA6 FBXL13 GPD1L NFIB NEO1 CNR1 PDZRN3 NT5DC3 PRKAG2 EYA1 GNAI1 PHKG1 CDK6 CA2 EGF ZCCHC24 AQP4 PDE4D PDE4DIP ATP5MC3 TACC2 PSD3 BCL2 ATIC THSD4 NLGN1 SASH1 SLC25A6 PPP1R14C KCNB2 CACNA1H CCDC88A LAPTM4B ABCG1 AMPD1 PRKCA TSPAN7 FREM2 LRIG1 FAT3 APLP2 MAP3K15 SLITRK4 CHL1 REPS2 HSP90AA1 PDE5A TGFBR3 BHLHE40 AKAP12 MAT1A COL5A1 NRG1 TMEM135 PDE7B SGMS2 ARPP21 ROR2 BMP6 GATM DST ACVR2B SMC4 ANO1 MEGF10 FBP2 GPR158 SYNPO2L COL19A1 ARK2C MCL1 CMSS1 LAMA5 CRY1 FKBP5 PLXNA2 CARMIL1 ETNPPL PITPNA DCUN1D4 MT-ND1 CERS6 NPM1 DLC1 UGCG PTPRK PREX2 PTPN21 ANGPT2 CEP350 BBS9 RASA3 NRIP1 CNTFR GLI3 FHL3 KCNMA1 TSHZ3 MYBPC1 SLC4A7 DHRSX ATP2B1 CTNNAL1 ADCY6 PTPRG MCRIP1 PPFIBP2 MT-ND6 IGF1 CACNA1S RTKN2 ST3GAL1 IRS1 STUM TNIK MYLK4 CENPF MADD SOX5 DOCK1 STC2 KBTBD12 VASH2 MT-ND4 MT-ND5 ATOH8 MYO9A SRSF5 EYA4 PAG1 FARP2 DIP2C ADAMTS6 TNFRSF19 DENND5B VGLL2 SVIL NTMT2 ZSWIM6 SLC43A2 OBSCN THRAP3 TRDN PLXDC2 PTPN3 CAPN3 NOVA1 RNF207 CNTNAP2 TSPAN4 MT-CO2 ATP2A2 FAT1 PKLR PLPP3 FBN2 SLC8A3 TCF12 HSP90B1 VCL ASAP2 MTMR7 ROR1 SLC7A5 CAVIN1 PRKCQ IMPA2 STON2 SH3PXD2A ANKRD1 FGFR4 PACSIN3 MYO16 NPAS3 LRRC38 SLC25A25 BCL2L10 SVEP1 JCHAIN RCAN1 USH2A ARHGAP24 LONP2 SIK1 UCP3 FMN1 MEF2C BRSK1 MTA3 RBMS3 BAZ1A B4GALNT3 GNLY KREMEN1 PTPRF BEST3 SEMA5A SIAH1 PHLPP1 STBD1 COQ8A ADCY2 SMAD3 GPC1 FOXG1 ADNP ALS2 ASPH PGK2 MYOZ1 CTBP1 LY75 BNC2 RPS15A CDO1 EDIL3 IGF1R PBX1 TBX15 SYNM FRMD3 SLC24A3 OSBP2 INSIG1 FOXO1 KLF12 CANX PDE8A LRRC17 PTN ZNF385B GKAP1 SH3D19 MAP4K5 SMPX SLC26A5 MYOM2 PPIB AASS DDB2 XPO1 SGPL1 EBF3 NCALD TMEM117 GLS2 TEAD1 RPL35A MBNL2 AKAP13 SSBP2 ARHGAP39 LAMC1
Column: IMT2-4-e70093-s001.xlsx-S9-Unnamed_7

Genes (840): MAP3K7CL WDTC1 GRIA4 TMEM74 P4HA3 MYBPC1 NCAM1 KLRK1 TXNIP GRB14 TRIM63 PEAK1 CCL3 MLLT10 DLL1 KANK1 SCRT2 FBXO32 NEU2 DENND2D PDLIM3 H1-2 DIO2 LEPR RUNX1 SH2B1 PPM1A CCDC62 MMP8 AFAP1L2 PRSS58 PKIA PDGFD SNN ADARB1 CGNL1 PCDH7 MGAM ETFBKMT TPM3 SELENOP PBXIP1 CTSF SEMA6C LCORL RMDN1 MATN2 LRRC51 TMEM123 PHYHIPL LPAR4 TEKT5 LRRN1 DRD3 RGS5 N4BP2L1 RPS6KA5 PVALB PCK1 DNAJC6 CFAP221 MSS51 XPR1 GGT1 GPHN TGM2 COX6A2 DAZL MYOT CSDC2 ATP2A2 MAF FGFR3 PLA2G1B STIM1 VAMP2 CATSPER3 EDNRA DNER BGN GAK TMEM140 BICC1 FAM13C FN3KRP HNRNPR MYOM3 SRL GADD45A CAVIN2 RSPO3 SSH3 RNASE1 HSPB2 TMEM116 TMEM229B CDC42BPA KIF13B IGF2 PVR CFH PTGER2 RASGRF1 STK32A PLAAT3 SPRY1 KLHL29 ASPH CASP12 LMAN1L MYL1 ATP8A1 EDA2R ADGRG1 CRTAC1 PODXL2 CAP2 SYNPO2L EDIL3 PROKR2 JADE2 TSACC ITM2B BMF KDM5C TSR2 MYL2 PIK3IP1 LMOD3 ACTN2 ST3GAL3 SSBP2 DCHS1 WWOX DCUN1D3 DYNC1LI2 CD274 TNNT1 TFR2 CHADL PRPS1L1 SGCA MTTP PPP4R3A SOCS6 SNX32 TGS1 IGDCC4 CHRND ALG2 TEC AGR2 SEMA3C ISLR RBM24 SLC22A3 PSTPIP1 POSTN SLC4A8 EXOC3L1 NABP1 MOB3B OBSCN LMBR1 PATJ IL2RB ADAMTS9 TSPAN33 MB PSTPIP2 GPR132 PDE4DIP ITGB1 ADAMTS5 PCDH10 MYPN RAPH1 MYOZ2 TNNT2 EXOC4 HYKK MYH7 LGR5 ONECUT2 OGN CHST15 LIMCH1 MALL PTGFR KIF23 POU6F2 B3GALT1 PDZRN4 SRPK3 SEPTIN3 MYOM2 FN3K TMEM8B TMCO5A RAB40B MFAP5 SCN7A ACTC1 XIRP1 TNNT3 RGMB ADAMTSL1 LARGE1 CDKN1A PPOX SERF1A CASQ2 APOE DSCAM ACTA1 PRDM11 FGF13 RAB20 SGCG SCARA3 CDKAL1 MYH1 CREB3L3 KLRD1 FAM167A CD200 MLLT11 ADORA3 BRD7 SMPX CACNB1 CFAP52 ALDH1A1 CADM3 PAPPA2 UMAD1 PTBP2 ATRIP GPR155 DCLK1 TPM2 OPHN1 IGFBP4 EDN1 DSC3 RASGRP3 PLXNC1 PRR5 NDNF VPREB1 SPOCK3 EFEMP1 SAMM50 MGMT TCEAL7 GABRE MAB21L3 SOX1 NETO2 MYOG FEZ1 TMEM158 RNF41 ZBTB4 TRDN CD36 NUP155 MS4A2 TSPO2 SDC2 CKM RGS11 CCDC63 KDM7A RCAN2 TCEANC2 B3GALT2 OPLAH BICDL1 KRTAP17-1 ADAMTS4 SCARA5 CBFA2T3 FCGR1A CASP1 CCR2 PRELID3A NAP1L3 TRHR LRRC2 MAMDC2 NDUFAB1 TENM4 COBL RBFOX1 EPHA7 AGPS LURAP1L CAPS2 GJB1 B3GALT5 RASIP1 ABLIM3 NDUFA10 RPRD2 IFFO1 TGFB3 ZDHHC14 DYSF TCAP PLXDC2 ZFYVE27 DUSP8 MYH8 ANKRD10 RYR1 LPCAT2 RBFOX3 SYNJ2 TNFSF11 KLHL40 PLEKHH1 CLEC10A KLHL24 SRSF12 BCAN AKAP9 CASQ1 NKAIN2 RHBDL2 CFL2 OMD MORC1 KRT86 PMEPA1 EZH1 ABCA9 SLC35D3 TMEM38B FXYD2 NEB ITPKC STK32B RAP1GAP2 VCAN CLDN2 PLCB4 NMD3 CNTN5 NEDD4L WHRN THSD1 SSX2IP CPEB2 BOLL RAMP1 CDH13 EVI5L MYL12B DNAJA4 APOD COXFA4L2 EFCAB14 GLB1L2 TBX15 ZNF319 NSG1 HEXIM2 DCSTAMP AQP3 ABI3BP ABLIM1 WDPCP C3 DENND6B S100G NOVA1 SVIL SEMA6A PDC LUM SPON2 SMYD1 TMEM109 UNC45B ITIH5 LAMB1 FRMPD1 ADPRHL1 SLC4A3 OTUD1 ANK1 MPP4 MYL4 TCTN3 MUSTN1 IBTK TET1 TMEM26 TMEM64 UBE2H TCP11X2 SPIRE1 SLC8A1 LONP2 RAB33A SERPINA12 PRELP CXCL16 MMD2 WWP2 MTUS1 EGR2 SRR DPEP1 FMN2 TNNI1 TXLNB C1QTNF3 ARHGAP24 MTOR PGM5 CYS1 NID2 SLAIN1 DOCK4 AZIN2 TBP ZFP36L1 AKAIN1 ADAP2 ELF2 CYSLTR1 CRABP1 CLIC5 TEX36 TSPAN32 ELFN2 TEKT4 KLHL5 MAP2K7 FBLL1 RECQL NRBP2 ABCC3 SHISAL2B SLC45A3 HSPB3 FAM135A ACER1 HRC ZBTB46 BDKRB2 TCN2 ADAMTS16 HRNR DAPK2 HAPLN3 CRELD1 HSPB7 IP6K3 FOXP2 SP100 GALNS FBLN7 POU2F3 JSRP1 CDH11 APOBEC2 PID1 AKAP10 KCNIP1 ANK2 NRSN2 SLC40A1 PACSIN3 IRF3 SLC37A2 COL22A1 MYBPC2 USP15 SYT2 DNAJB9 CTNNA3 SLC1A3 ARMC9 SLC26A7 RABIF NDST4 PRKAG3 DNAAF4 BACH1 CALML4 RTTN UBE2D3 AP5M1 RABL6 SERINC2 THSD7A HSH2D ADD2 PIGQ MYLK4 GDPD2 HLCS ABCA4 CCR9 RAB11FIP3 UHMK1 KLF9 CORO6 CCDC141 TMEM38A DBH QRICH2 HNMT NARF PORCN SLC6A2 SBF2 GRAMD1C TRIM44 ATP1A2 AHNAK SPATA16 NKAPL ANGPT4 DOC2B ATP1A3 FNDC1 STAC3 CD40 PRLR GPM6B ABRA YPEL2 FAM110B SPTLC3 NRAP PLPP7 DLGAP4 CTRB1 KCNC2 LRRC4 RBM38 PTGIS ITGAX EPB42 ASRGL1 MYO3B AIF1L SENP7 SYNPO2 SLA TTN GULP1 MED12L ANKRD33B UBOX5 CP ZFP14 ANKRD23 CFAP61 CDON ANGPT1 RAMP3 ERBB3 SESN1 PPFIA4 TEX26 POLH SMPD3 ENHO PGAM2 DCAF5 ZDHHC1 SLC16A8 MACROD1 GAREM1 ANO3 UNC13D GCC1 ZFAND6 TLK2 ITGA7 ACSL6 CSRNP3 LAMC3 MYBPH MARK4 TRIP12 PYGM AP3B2 CPQ CDC42 SORBS1 SLC25A41 PADI3 PIGS FGF21 NUP210 OLFM1 CAV3 CDC73 IFIT1 SERINC3 PAIP1 HEPACAM2 RTN2 PDE1C MEF2C JAKMIP1 DMD NR3C1 RNF11 AMIGO1 ALPK3 ASIC2 BRWD1 FAM131B DNAJC27 SLC35A5 UBE2F SLC22A6 COL20A1 HTRA3 TRIQK SLC7A4 LRRTM2 GHR IGF1 KIDINS220 FARP2 SERPINA9 SDHA KCNMB2 CCNJL CACNA1S AMN1 SPAG16 CDK12 STAM2 ZNF418 KCNQ2 SLC6A19 FBLN5 CD33 SNTB1 VAMP1 APC2 AQP7 TMOD1 CSRP3 UCHL5 ATOSB MTMR7 SLC43A2 CHRD RSPO2 INSR DCN GID4 GALNT6 PDE7B STOML3 AAMDC ITGB6 EEF1D SPRY3 DGKB MYOM1 DAAM2 CDS1 TAOK2 TCN1 KRAS FUT8 DMC1 SAXO2 FST PITPNM3 RSAD1 TMEM182 SDSL TTLL7 RHOH ITGB1BP2 SNTG1 MIA2 HJV MAML1 TIFA EPB41L5 PDLIM5 HSD11B1 JAKMIP2 PLCD4 FUT2 TRIM54 RTN4 OPN3 CNTN3 CBX3 TMEM232 SPSB1 RRAD MUC20 CLDN3 POU5F1 RGS2 ADRA1A P2RX3 RGS6 WNT9A TM6SF1 OBSL1 TM4SF5 CFAP69 SUSD6 EPAS1 RAB3IL1 FGF14 SPINK4 ACP3 FGF11 CLIP4 SCFD2 NRXN3 ST7L SLC9B1 KCNG2 TNNC1 YPEL3 CCDC28A MMP15 MYL11 TSPAN8 KTN1 AP5Z1 ARPP21 ADRA2A CASP4 TPM1 VGLL3 SSC5D BMP4 CCDC88C FAM171A2 SH2D2A HORMAD1 MYH3 CTXN3 TXNL1 GAS2L1 DTNA MIOX ZBTB44 MME SORL1 AKT2 ACVR1C PLB1 ACTN3 SLC30A1 FRMD4B ALDH2 RTP4 HACD1 EPHA3 PER2 CXCL12 SSPN CYLC2 MMRN1 LRP4 COL6A1 COQ8A BLOC1S4 ARHGAP28 XPO4 ENY2 UTF1 CPEB4 ACTA2 ATP2A1 MAP1LC3A SEMA3D PLXDC1 ANKRD2 MEDAG PCSK6 ZBTB37 CYP11B2 IL15 USP2 LDB2 CCND3 ENPP1 MAPT GNAZ ENAH ATP9A SLC29A1 TNNI2 DNAJB5 ACAD10 MYMK LDB3 IFIT3 ADAMTS2 DCT VLDLR CHRNG KLHL41 TMEM59 FILIP1 COL6A2 NMRK2 CDADC1 SPRED2 FGD4 AP2A2 BBS4 TNNC2 MASP1 KCNB1 PCBP2 ZFR2 DHX32 THRA NREP HSD3B2 CD55 SLC26A11 DGKD LMOD2 CGRRF1 MAU2 CBX4 CIB2
Column: IMT2-4-e70093-s001.xlsx-S10-Table_S10_DEGs_of_3_microarray_datasets

Paper: PMC12747532 (part 1 of 2)
